Source: Rummagene, which extracts columns of genes from supplementary tables. Genes are given as human symbols even where the study used another organism, and not in the table's order.

Genes (5): ADCY10 F2 F3 HEXA SRY
Column: fpsyg-16-1584250.nxml-Table_2-Eye-tracking_indicators

Paper: PMC12425892
